Paper: PMC3745468
Source: Rummagene, which extracts columns of genes from supplementary tables. Genes are given as human symbols even where the study used another organism, and not in the table's order.

Column: pone.0072398.nxml--Cytokine
Caption: implicated in lung disease was tested using the Luminex multiplex platform on NLF samples (**Table 2**)  Additional Cytokines Screened in Inpatient CF Patients During ExacerbationIL-1bIL-1raIL-2IL-4IL-5IL-6IL-7IL-8IL-9IL-10IL-12IL-13IL-15IL-17FGFEotaxinG-CSFGM-CSFIFN-γMCP-1MIP-1aMIP-1bPDGFRANTESTNF-αVEGF
Genes (14): CCL2, CCL5, IL10, IL13, IL15, IL17A, IL1RN, IL2, IL4, IL5, IL6, IL7, IL9, VEGFA
